Paper: PMC11666499
Source: Rummagene, which extracts columns of genes from supplementary tables. Genes are given as human symbols even where the study used another organism, and not in the table's order.

Column: fgene-15-1487608.nxml-TABLE_1-Gene
Genes (60): AGRN HYCC1 COL13A1 DOK7 GFPT1 CHRND CHRNB1 BEAN1 SACS VAMP1 AP3B2 PRRT2 COQ8A ALG14 BPNT2 MYO9A ASAH1 BRWD3 CAPN3 CABP4 COL6A3 STAG2 DYSF SNIP1 DDHD1 RYR1 NOP56 GLRB SNAP25 PREPL SLC5A7 GRIN2A GCH1 CDC42BPB ANKLE2 WDR45 CEP135 COLQ NBEA FOXP1 CC2D1A CRADD ABHD16A NF1 ASCC1 SLC18A3 CHAT MUSK KDM5C LRP4 PLA2G6 ACSL4 TAF2 SCN4A SCN8A DPM3 SLC6A5 FKRP SLC52A3 CHRNE

Column: Table2.xlsx-Supplementary_Table_2-Unnamed_0
Genes (6): RYR1 DOK7 GRIN2A SCN4A NF1 FKRP

Column: Table1.xlsx-Supplementary_Table_1-Unnamed_1
Genes (59): RYR1 LRP4 SLC18A3 WDR45 DDHD1 VAMP1 SACS AP3B2 CHRNE SCN4A ASAH1 PREPL DPM3 ACSL4 MYO9A ASCC1 SNAP25 DOK7 COQ8A SLC5A7 GCH1 SNIP1 HYCC1 TAF2 BPNT2 GLRB FKRP COL6A3 NBEA STAG2 BRWD3 CHRND CHRNB1 COL13A1 KDM5C PLA2G6 CC2D1A CDC42BPB CRADD BEAN1 MUSK GFPT1 SLC52A3 NF1 SCN8A PRRT2 DYSF COLQ AGRN SLC6A5 CEP135 CABP4 ANKLE2 CAPN3 ALG14 CHAT GRIN2A FOXP1 ABHD16A
